Paper: PMC11982354 (part 1 of 5)
Source: Rummagene, which extracts columns of genes from supplementary tables. Genes are given as human symbols even where the study used another organism, and not in the table's order.

Column: 41418_2024_1430_MOESM2_ESM.xlsx-Supplementary_S3-Unnamed_1
Genes (1571): A1CF, AADACL2, AASDH, ABCA8, ABCD2, ABHD10, ACBD4, ACKR1, ACOT8, ACTR3, ACY3, ACYP1, ADAM7, ADAMTS6, ADAT2, ADGRE2, ADGRE3, ADH5, AHSG, AIDA, AIM2, AIMP1, AK2, AKAP9, AKIP1, AKR1A1, ALDH6A1, ALG14, ALG2, ALG3, ALG5, ALG8, ALKBH1, ALKBH6, ALKBH8, ANAPC1, ANAPC15, ANKRD35, ANKRD36B, ANKRD37, ANKRD42, ANP32E, ANXA7, AP1S2, AP5M1, APCS, APH1A, APLNR, APOBEC3B, APOBEC4, APRT, ARF6, ARFGEF2, ARHGAP11A, ARHGAP11B, ARHGEF39, ARLN, ARMC1, ARMCX3, ARPC5L, ASB12, ASNSD1, ASPM, ASTL, ASXL3, ATAD2, ATF4, ATG101, ATG4C, ATP10B, ATP10D, ATP23, ATP5MC1, ATP5MG, ATP6V1G1, ATR, ATXN7L2, AZI2, BABAM1, BANF1, BATF, BBS1, BBS10, BBS4, BCAS2, BCKDHB, BCL2L13, BCL2L14, BCL2L2, BCLAF1, BDP1, BEST3, BLNK, BLOC1S2, BLOC1S6, BLZF1, BNIP1, BPGM, BPNT1, BRD8, BRINP3, BROX, BTLA, BTN3A2, BTN3A3, BTNL3, BYSL, C10orf67, C10orf90, C11orf65, C12orf57, C14orf119, C15orf61, C16orf78, C18orf21, C18orf54, C19orf73, C1D, C1orf74, C5orf34, C6orf62, C8orf48, CAAP1, CADM3, CALB1, CALCOCO1, CALM2, CALR3, CAND1, CAP2, CAPSL, CAPZA1, CAPZA3, CARD6, CASC3, CASP12, CASP8, CATSPERD, CATSPERZ, CBX3, CCDC121, CCDC171, CCDC191, CCDC32, CCDC62, CCDC66, CCDC7, CCDC80, CCDC85B, CCL1, CCL11, CCL3, CCL4L2, CCL8, CCNA2, CCNB2, CCNG1, CCP110, CCRL2, CCT3, CD164, CD1A, CD1B, CD1C, CD1E, CD200R1L, CD300E, CD300LB, CD300LD, CD33, CD48, CD5L, CD84, CD86, CDC23, CDC42SE1, CDK12, CDK5, CDKN1B, CDKN2B, CDKN2D, CDV3, CEACAM21, CEACAM4, CEBPA, CEBPB, CELF3, CEMIP2, CENPC, CENPU, CEPT1, CETN3, CFAP107, CFAP36, CFAP418, CFAP68, CGGBP1, CGRRF1, CHAF1A, CHCHD1, CHRAC1, CHRNA6, CHRNA7, CHURC1, CIAO2A, CIB3, CIC, CIMIP5, CIRSR, CITED2, CLCF1, CLDN12, CLHC1, CLNS1A, CLPX, CLSTN3, CLUL1, CLVS1, CMTM6, CNBP, CNGA2, CNIH4, CNPY2, COA4, COA6, COA7, COL22A1, COMMD1, COMMD9, COPB1, COPS4, COPS5, COPS6, COPZ1, COQ5, CORO1B, COX15, COX20, COX6B1, COX7A2, COX7C, COX8A, COXFA4, CREB3L3, CREBZF, CRIP1, CRKL, CRP, CRTC2, CRX, CRYZ, CSMD1, CST2, CST5, CST9, CSTF2T, CTAGE6, CTH, CXorf38, CYCS, CYP11B1, CYP11B2, CYP2C19, CYP2R1, CYP39A1, DAD1, DALRD3, DAP3, DAZAP2, DCAF11, DCAF13, DCDC1, DCP2, DCTN3, DCTN4, DCXR, DDI2, DDIT3, DDIT4, DDX19A, DDX21, DDX24, DDX3X, DECR1, DEF6, DEFA1B, DEFA3, DEFB104B, DEFB106B, DEFB107A, DEFB115, DEFB116, DEFB118, DEFB119, DEFB121, DEFB126, DEFB131A, DENND2D, DENND6A, DHDDS, DHRS13, DHRS7, DLD, DLST, DMAC2, DMTF1, DNAAF9, DNAJA1, DNAJB4, DNAJC18, DNAJC22, DNAJC30, DNAJC5B, DNAL4, DNASE2, DNTTIP2, DOK4, DPAGT1, DPM3, DPPA4, DPY30, DRC10, DRD3, DTX3L, DUSP19, DYNC2H1, DYNC2LI1, DYNLRB1, DYNLT1, E2F4, EAF1, EBI3, ECD, EDEM3, EDN1, EED, EID2, EID2B, EIF1AX, EIF2B4, EIF2B5, EIF3K, EIF4A2, EIF5A, ELF3, ELOC, EMC3, EMC4, ENPP5, ENSA, ENY2, EPB41L1, EPGN, EPPIN, ERH, ERICH6, ERP29, ESR1, ESYT1, ETFBKMT, ETFDH, ETV5, EXO5, EXOSC4, EXOSC6, EXOSC9, EYA1, F13A1, F5, F8A1, FAAP24, FAH, FAM117A, FAM13B, FAM161A, FAM161B, FAM162A, FAM221B, FAM32A, FAM89B, FAM90A13, FAM90A14, FAM90A20, FAM90A7, FAM90A8, FASTKD1, FASTKD5, FBXO15, FBXO16, FBXO8, FBXO9, FCAR, FCER1A, FCRL1, FCRL2, FCRL3, FCRL5, FDCSP, FEM1C, FGL1, FGL2, FIBP, FIRRM, FKBP15, FKBP3, FKBPL, FKTN, FLAD1, FLG, FLRT3, FLT3LG, FMO5, FRAT2, FRG2B, FRRS1, FSHB, FTH1, FTSJ3, FUNDC2, FUS, GALNT4, GAR1, GBA1, GBP4, GCDH, GCSAML, GDE1, GDI2, GDPD1, GDPD3, GEMIN6, GEMIN8, GEN1, GET3, GGA1, GGCX, GHDC, GIMAP5, GIN1, GIP, GLI1, GLMP, GLRX, GLUD1, GLYAT, GM2A, GMEB1, GNAI3, GNPAT, GOLGA5, GOLGA8F, GOLGB1, GOLPH3L, GOLT1A, GON4L, GORAB, GPATCH4, GPN1, GPR151, GPR32, GPX6, GRB7, GRXCR1, GSPT2, GSTK1, GSTO1, GTF2E1, GUCA1C, GUF1, GYPA, H1-3, H1-4, H2AC15, H2AC17, H2AC18, H2AC19, H2AC21, H2AC4, H2AC6, H2AC7, H2AC8, H2AZ1, H2BC14, H2BC15, H2BC21, H2BC26, H2BC5, H3C10, H3C2, H3C4, H4C5, H4C8, HACL1, HBD, HBG1, HBG2, HBP1, HECTD2, HELB, HEPN1, HES1, HES4, HES7, HGF, HIF1AN, HIGD2B, HIKESHI, HINT2, HMGB1, HMGCL, HMGN2, HMGN4, HMGN5, HMMR, HNRNPA1, HNRNPU, HOMEZ, HOXC10, HRCT1, HS3ST4, HSD17B11, HSPA1B, HSPB8, HSPD1, HSPH1, HYI, IAPP, ID1, ID2, IDH3B, IFI16, IFI27L2, IFI35, IFIH1, IFIT1, IFIT2, IFIT3, IFNA13, IFNA4, IFNA8, IFT46, IKBIP, IKBKB, IKBKE, IL10RB, IL12A, IL20, IL21R, IL6, IMP3, IMPG1, ING4, INIP, INO80B, INSIG2, INTS13, INTU, IPO4, IPO8, IRF2BP2, ITGB3BP, ITK, IVL, JUNB, JUND, KBTBD7, KCNK6, KCTD7, KDM1B, KDM5C, KDM6A, KIAA1328, KIF18A, KIF23, KIF2B, KIF3B, KIF4B, KIR2DL3, KIR2DL4, KIR2DS4, KIR3DL1, KLHL27, KLHL9, KLK2, KMO, KPNA2, KRAS, KRT19, KRTAP12-2, KRTAP12-3, KRTAP13-2, KRTAP13-4, KRTAP15-1, KRTAP19-1, KRTAP19-2, KRTAP20-4, KRTAP23-1, KRTAP27-1, KRTAP4-9, KRTAP5-3, KRTAP5-4, KRTAP5-5, KRTAP7-1, KRTCAP2, LAIR1, LAMTOR3, LARS1, LCE1A, LCE2A, LCE2B, LCE2C, LCE3D, LCE3E, LCE4A, LCE5A, LCN9, LCP2, LDB2, LELP1, LGALS1, LGALS13, LGALS9B, LGMN, LILRA1, LILRA2, LILRA3, LILRA4, LILRB1, LILRB4, LILRB5, LIN37, LIN7B, LIN7C, LINS1, LIPH, LIPT2, LMO3, LPA, LRIT2, LRRC15, LRRC23, LRRC30, LRRC31, LRRC58, LRRIQ1, LSM1, LSM14A, LSM3, LURAP1L, LYSMD1, MAB21L3, MAD2L1, MAGEA2, MAGI3, MAGOHB, MARCO, MAS1L, MAT2A, MAT2B, MAZ, MBIP, MBOAT1, MC3R, MCEE, MCL1, MCM4, MDM2, MED25, MED30, MED6, METTL1, METTL21A, METTL4, MFN1, MFNG, MFRP, MFSD8, MGP, MICU1, MINDY1, MKRN3, MMAA, MMADHC, MMP26, MNAT1, MND1, MNDA, MNS1, MOB4, MOCS2, MORN5, MPC2, MPHOSPH10, MPV17, MPV17L2, MPZL3, MRFAP1L1, MRGPRX4, MRO, MROH9, MRPL1, MRPL11, MRPL19, MRPL22, MRPL24, MRPL3, MRPL35, MRPL53, MRPS10, MRPS16, MRPS30, MRPS31, MS4A6A, MSH2, MSL2, MTBP, MTFR2, MTHFD2, MTO1, MTRF1, MTRR, MTX1, MYCT1, MYH1, MYH13, MYH4, MYL12A, MYL6, MYL6B, MYNN, MYSM1, MZT1, MZT2A, N4BP2L2, NAA25, NAA38, NACA, NANOS1, NANS, NAP1L2, NAT8, NAT9, NAXE, NCAPH, NCMAP, NDC80, NDUFAF5, NDUFB3, NDUFS5, NDUFV2, NECAP1, NELFCD, NEMF, NEMP1, NEUROD4, NEUROD6, NFKBIL1, NGDN, NGRN, NHERF1, NIF3L1, NIFK, NIT1, NLRP10, NLRP13, NLRP3, NLRP8, NME1, NME7, NMNAT1, NMRK1, NOC3L, NOG, NOL6, NOMO2, NOP10, NOPCHAP1, NOVA1, NPS, NR2F2, NRARP, NRAS, NSG2, NSUN3, NTF4, NTM, NTS, NUBPL, NUDCD2, NUDT12, NUDT16L1, NUDT2, NUDT7, NUP205, NUP214, NUP35, NUTM2G, NXPE2, OASL, OGFOD1, OPCML, OPN5, OR10A4, OR10A5, OR10AG1, OR10C1, OR10G4, OR10G9, OR10J1, OR10J5, OR10K1, OR10K2, OR10S1, OR10T2, OR10V1, OR10W1, OR10X1, OR10Z1, OR11A1, OR11H12, OR11H6, OR12D2, OR14C36, OR14I1, OR14J1, OR1A1, OR1A2, OR1B1, OR1C1, OR1E1, OR1E2, OR1G1, OR1J2, OR2A14, OR2A2, OR2A4, OR2A7, OR2AK2, OR2C3, OR2D2, OR2G6, OR2H1, OR2J3, OR2L2, OR2L3, OR2M2, OR2M3, OR2M4, OR2M5, OR2T11, OR2T12, OR2T2, OR2T27, OR2T29, OR2T3, OR2T33, OR2T34, OR2T4, OR2T6, OR2W1, OR2W3, OR2Z1, OR3A1, OR3A2, OR3A3, OR4A15, OR4A16, OR4A5, OR4C13, OR4C15, OR4C16, OR4C3, OR4C46, OR4C6, OR4D11, OR4D2, OR4D5, OR4F15, OR4F5, OR4K2, OR4L1, OR4M2, OR4N2, OR4N4, OR4N5, OR4S1, OR4X1, OR51A2, OR51A7, OR51B2, OR51B4, OR51B6, OR51E1, OR51F2, OR51G2, OR51L1, OR51M1, OR51S1, OR51T1, OR51V1, OR52B2, OR52E2, OR52E4, OR52I2, OR52J3, OR52K2, OR52L1, OR52M1, OR52N2, OR52R1, OR56A1, OR56A3, OR56A5, OR5A1, OR5AN1, OR5AR1, OR5B12, OR5B17, OR5B2, OR5B3, OR5D13, OR5D14, OR5D16, OR5H1, OR5H14, OR5H15, OR5H6, OR5L1, OR5L2, OR5M1, OR5M10, OR5P2, OR5P3, OR5T1, OR5T2, OR5T3, OR5V1, OR6C3, OR6K2, OR6K3, OR6N1, OR6P1, OR6Q1, OR6T1, OR6Y1, OR7A17, OR7G2, OR8A1, OR8B2, OR8B3, OR8B4, OR8B8, OR8D2, OR8G1, OR8H2, OR8H3, OR8I2, OR8J1, OR8K5, OR9A4, ORC4, ORC5, ORMDL2, OTUD6B, OTUD7B, OVCH2, OXSM, PAH, PARP2, PATE1, PATE2, PATE3, PAX4, PAXBP1, PAXX, PCDH20, PCF11, PCLAF, PCNP, PCP4, PDCD2, PDCD4, PDE12, PDYN, PDZD9, PEX11B, PEX13, PEX19, PFAS, PFDN1, PFDN2, PFDN6, PGAM1, PGAP1, PGM2, PGRMC2, PHB1, PHF10, PHF7, PHIP, PIGM, PIGN, PIGO, PIK3CA, PIK3IP1, PIK3R4, PIK3R6, PIP, PIP4P1, PIP4P2, PIP5K1A, PJA2, PLA2G12A, PLA2G1B, PLA2G4A, PLA2G4C, PLCXD2, PLGLB1, PMVK, PNLIPRP3, PNP, PNPLA4, PNPO, POLB, POLD4, POLG2, POLR1H, POLR2K, POP1, POP5, PPARGC1A, PPFIBP1, PPIA, PPID, PPIH, PPIL3, PPME1, PPP1R17, PPP2R5D, PPP3R1, PPP4R1, PRAMEF11, PRAMEF12, PRAMEF13, PRAMEF18, PRAMEF20, PRAMEF4, PRAMEF6, PRB2, PRCC, PRG3, PRIM1, PRKG2, PRLR, PRND, PRR11, PRR13, PRR14L, PRR29, PRRC1, PRSS1, PRSS55, PSG3, PSG5, PSMA3, PSMB10, PSMB4, PSMB5, PSMC3, PSMC3IP, PSMC4, PSMC6, PSMD12, PSMD4, PSMD8, PSME4, PSMG1, PTGES3, PTMS, PTN, PTPN1, PTPRH, PTRH2, PUDP, PUM3, PURB, PYDC2, PYGO2, PYHIN1, PYM1, QRSL1, RAB13, RAB24, RAB25, RAB30, RAB3D, RAB3GAP1, RABGGTB, RAC2, RACK1, RAD51AP2, RAD51C, RAD54L, RAET1L, RAG2, RANBP3L, RANBP6, RAP2B, RAPH1, RARB, RASA1, RASGRP3, RASSF9, RBBP5, RBBP7, RBBP8, RBL2, RBM12, RBM26, RBM34, RBM48, RBM7, RBM8A, RCC1, RCOR3, RDH11, RDH8, REEP2, REG1A, REG1B, REG3A, RELL2, RERG, RETNLB, RETREG2, RFPL2, RFPL4A, RGS4, RIMBP2, RIMOC1, RINT1, RIOK2, RIT1, RNASE2, RNASE3, RNASEK, RND1, RNF121, RNF185, RNF19B, RNF31, RNF41, ROBO4, ROPN1, RPH3A, RPL11, RPL19, RPL27, RPL30, RPL34, RPL35A, RPL38, RPL41, RPL7, RPL7L1, RPP25L, RPP30, RPRD1A, RPRD2, RPS14, RPS16, RPS21, RPS27A, RPS27L, RPS4X, RPS6, RPUSD4, RRM1, RRS1, RSL1D1, RSPH4A, RSRP1, RTP4, RUVBL2, RXRG, S100A7, S100A8, S100P, SAE1, SAMD1, SARAF, SAT2, SBDS, SCFD1, SCG2, SCGB2A2, SCN10A, SCN11A, SCNM1, SCYL3, SDC4, SDE2, SDF2L1, SDHAF2, SDHAF4, SDHD, SEC24A, SEH1L, SELENOH, SELENOI, SELENON, SELPLG, SEMA3E, SEMG1, SENP1, SEPHS1, SERP1, SERPINA9, SERPINB11, SERPINB2, SERPINB3, SF3B5, SFPQ, SFTPD, SGPP1, SH3BGRL, SHISA4, SHLD1, SIGLEC12, SIGLEC14, SIGLEC5, SIGLEC6, SIGLEC7, SIGLEC8, SIGLEC9, SIGLECL1, SIRPB1, SIRPB2, SIRPD, SIRPG, SKIC8, SKP2, SLAMF1, SLAMF7, SLC10A2, SLC16A6, SLC1A3, SLC1A4, SLC20A1, SLC22A2, SLC25A33, SLC25A45, SLC26A7, SLC29A1, SLC30A9, SLC33A1, SLC35A1, SLC35B1, SLC35E3, SLC35F4, SLC50A1, SLC52A3, SLC5A3, SLCO1B1, SLITRK2, SLK, SLPI, SMC4, SMG5, SMPD2, SMUG1, SNAP23, SNF8, SNRNP27, SNRPG, SNX16, SOX4, SP1, SP100, SPACA7, SPAG11A, SPANXN1, SPATA12, SPATA17, SPATA19, SPATA6L, SPATS1, SPCS1, SPCS2, SPCS3, SPG21, SPINT3, SPRR1A, SPRR1B, SPRR2A, SPRR2B, SPRR2D, SPRR2G, SPRYD4, SPTSSA, SPZ1, SQLE, SRP72, SRSF1, SRSF2, SRSF6, STAT6, STC1, STEAP4, STK17B, STK4, STN1, SUMO1, SUMO2, SUN2, SUOX, SUPV3L1, SVIP, SVOP, SYAP1, SYT4, TAF2, TAF6, TAF6L, TAF7, TAF9, TAGLN2, TAL2, TAPBPL, TARS2, TATDN3, TAX1BP1, TBC1D21, TBC1D31, TBC1D3G, TBCC, TBCE, TBL1X, TCEANC, TCN1, TCP1, TDG, TEKT1, TEN1, TENT2, TENT4B, TESK2, TESPA1, TEX9, TFF1, TFRC, TGOLN2, THAP5, THAP8, THAP9, THNSL1, THOC1, TIGIT, TIMM10, TIMM22, TIMM8A, TKT, TLR3, TLR4, TM2D1, TM4SF1, TM9SF2, TM9SF4, TMED10, TMED2, TMED4, TMED7, TMEM106B, TMEM109, TMEM132B, TMEM140, TMEM147, TMEM14B, TMEM150C, TMEM217, TMEM225, TMEM258, TMEM273, TMEM39A, TMEM63C, TMEM67, TMEM69, TMT1A, TMT1B, TNFRSF12A, TNFSF8, TNNT1, TNRC6B, TOB1, TOGARAM1, TOMM22, TOMM40L, TOMM6, TOP2A, TOR1AIP1, TP53TG3B, TP53TG5, TPX2, TRAPPC13, TRAPPC6B, TRAT1, TRIM16, TRIM21, TRIM37, TRIM5, TRIM51, TRIM6, TRIM77, TRMT10A, TRMT5, TRNT1, TSFM, TSLIG1, TSLIG2, TSNAXIP1, TSPAN19, TSPAN31, TTC1, TTC31, TTC5, TTC9C, TUBE1, TXN2, TXNDC17, TXNDC9, TXNIP, TXNL4B, TYR, TYW2, TYW3, TYW5, UBA6, UBD, UBE2B, UBE2T, UBE2V1, UBE2V2, UBR1, UBXN8, UCHL5, UEVLD, UFC1, UGT1A9, UGT2B11, UQCC1, UQCRB, UQCRC2, UROD, USF1, USP16, USP17L2, USP34, USP5, USP9X, UTP15, UTP3, VAMP4, VCPIP1, VIP, VIRMA, VMO1, VMP1, VN1R4, VPREB1, VPS25, VPS26A, VPS29, VPS50, VPS72, VWA5A, VWC2L, WASHC5, WBP1L, WBP2, WDCP, WDR54, WDR5B, WDR89, WFDC10A, WFDC13, WFDC6, WRAP53, WRN, XPO1, XRCC1, XRN2, YARS2, YIPF3, YWHAZ, ZBED5, ZBTB3, ZBTB6, ZC4H2, ZFAND5, ZFAND6, ZFC3H1, ZFP3, ZFYVE26, ZKSCAN4, ZMAT2, ZNF14, ZNF155, ZNF165, ZNF17, ZNF174, ZNF217, ZNF223, ZNF224, ZNF225, ZNF226, ZNF230, ZNF253, ZNF254, ZNF285, ZNF333, ZNF350, ZNF43, ZNF430, ZNF440, ZNF442, ZNF479, ZNF480, ZNF485, ZNF493, ZNF544, ZNF546, ZNF551, ZNF552, ZNF564, ZNF566, ZNF567, ZNF585A, ZNF585B, ZNF613, ZNF614, ZNF616, ZNF626, ZNF676, ZNF680, ZNF682, ZNF700, ZNF708, ZNF772, ZNF780A, ZNF791, ZNF793, ZNF799, ZNF80, ZNF823, ZNF91, ZNF92, ZNF93, ZNHIT3, ZNRD2, ZP4, ZRSR2, ZSCAN16, ZSCAN2, ZSCAN21, ZSCAN31, ZSWIM1, ZSWIM3, ZUP1, ZWILCH, ZWINT, ZZZ3

Column: 41418_2024_1430_MOESM2_ESM.xlsx-Supplementary_S3-Unnamed_5
Genes (996): ABCA2, ABCA3, ABHD16B, ABO, ACADVL, ACKR5, ACSM1, ACTL6B, ACTN3, ADA2, ADAD1, ADAM30, ADAMTS4, ADAMTS5, ADCY4, ADGRD2, ADGRL4, ADI1, ADM5, ADRB3, AFP, AGAP4, AGER, AGRN, AGRP, AIRE, AJM1, AKR1B1, AKR1E2, AKR7L, AKT1, ALDH3A1, ALOX12, ALPK1, ALX1, ALX3, ALYREF, AMH, AMN, AMT, ANGPTL2, ANGPTL7, ANKLE2, ANKMY1, ANKMY2, ANKRD13C, ANKRD30A, ANKRD30B, ANO1, ANXA1, ANXA8L1, AP2A2, AP3D1, APBA3, APIP, APOBR, AQP1, ARHGEF18, ARHGEF25, ARHGEF5, ARMC6, ASF1A, ASPRV1, ASTE1, ASZ1, ATAD3C, ATF5, ATF7IP2, ATP5PB, ATP9B, ATXN3L, AUP1, AURKC, AXIN1, B3GALT6, BAAT, BAHCC1, BANP, BARHL2, BCLAF3, BEST4, BHLHA9, BHLHE23, BICRAL, BIRC5, BNC1, BOLL, BRD1, BRD4, BRD9, BRICD5, BTBD2, C12orf71, C14orf39, C16orf90, C17orf67, C1QL2, C1QTNF4, C1orf146, C1orf159, C1orf185, C1orf54, C1orf87, C20orf144, C22orf31, C2CD4D, C2orf81, C5orf47, C9orf153, CA3, CA9, CACNG1, CALML3, CAMSAP3, CAPN15, CARD14, CARD8, CARD9, CARMIL2, CARTPT, CATSPER2, CATSPERT, CAVIN3, CC2D1A, CCDC125, CCDC154, CCDC17, CCDC181, CCDC196, CCDC8, CCDC81, CCDC88B, CCDC92, CCER1, CD37, CD40, CDC37, CDC42BPG, CDC45, CDHR5, CDK10, CDK11A, CDO1, CDRT4, CDT1, CDX1, CELA2A, CELA2B, CEP104, CEP170B, CEP72, CERK, CES2, CETN1, CFAP141, CFAP161, CFAP44, CHADL, CHCT1, CHERP, CHLSN, CHRM4, CHRNA10, CHRND, CHST15, CHST2, CHST3, CHST5, CHTF18, CILP2, CIMAP2, CIMIP2B, CLASRP, CLCN7, CLDN10, CLDN11, CLDN19, CLDN20, CLDN6, CLEC18A, CLEC4G, CLIP4, CMTM1, CMTM2, CMTM5, CNDP1, CNTF, CNTNAP1, COA8, COL10A1, COL7A1, COX4I2, COX7A1, COX8C, CPA1, CPA2, CPB1, CPB2, CPN1, CPNE7, CPSF1, CPT1B, CPT1C, CPXM1, CRYGD, CSNK1D, CSNK1G2, CTBP1, CTDP1, CUL7, CX3CL1, CYP2A6, CYP2A7, CYP2D7, CYP2F1, CYTH3, CYTL1, DAW1, DAZAP1, DAZL, DBX1, DCAF15, DCST1, DCST2, DDI2, DDX4, DDX43, DEAF1, DEFB113, DEFB114, DES, DGKZ, DHFR2, DIO3, DIP2C, DLEU7, DMRTA2, DNAAF5, DNAH1, DNAJB7, DNAJB9, DNASE1, DNASE1L2, DND1, DNHD1, DNTTIP1, DOCK6, DOK3, DOT1L, DPEP3, DRD4, DRD5, DSC3, DSG3, DSG4, DTX2, DUOX1, DUSP21, DUSP29, DUSP8, DYNLT5, DZIP1, ECEL1, ECRG4, ECT2, EFCAB7, EHMT1, EID3, EIF2A, EIPR1, ELMO3, ELOA2, EMC10, EMG1, EMILIN1, ENKD1, EPHX3, EVI2A, EVX1, EVX2, EXD1, EXD3, EXTL2, F2RL3, FABP12, FAIM2, FAM181A, FAM187B, FAM193A, FAM20C, FAM228A, FANCD2OS, FASN, FBH1, FBRS, FBXL19, FBXO39, FBXW10B, FERD3L, FEZF2, FFAR1, FGF2, FGF22, FHDC1, FKBP6, FLRT1, FOXA2, FOXB1, FOXB2, FOXC2, FOXD4, FOXD4L3, FOXD4L6, FOXE1, FOXE3, FOXG1, FOXK2, FOXR1, FOXS1, FSCB, FSTL1, FUBP3, GAB4, GABRA4, GABRD, GAK, GAL3ST3, GALNS, GALR1, GAPDHS, GCM2, GDA, GDF7, GDF9, GEMIN4, GET4, GFAP, GHSR, GIGYF1, GJA4, GJC2, GJD2, GLIS2, GLMN, GMCL2, GNA11, GNPTG, GNRH1, GOLGA3, GPC2, GPR179, GPR21, GPR25, GPR75, GPSM1, GPT, GRAMD4, GREM1, GSC2, GSDMA, GSKIP, GSTM2, GSX1, GZF1, H1-1, H1-7, H1-8, H2AC1, H2BC1, H3-4, H3-5, H3C3, H4C6, H4C7, H4C9, HAPLN4, HARBI1, HBQ1, HCN2, HDGFL1, HECTD4, HERC2, HGS, HIPK4, HJV, HORMAD2, HOXA1, HOXA2, HOXA3, HOXA4, HOXA5, HOXA6, HOXA9, HOXB1, HOXB5, HOXB6, HOXD10, HOXD12, HOXD3, HOXD4, HOXD9, HSD17B6, HSD3B1, HSF5, HSPA12B, HSPB2, HSPB6, HSPB9, HTR1B, HTR2B, HUS1B, IFFO1, IFNL3, IFT25, IGFALS, IHO1, INA, INPP5F, INSL3, INTS1, INTS15, IQCF6, IRX1, ISLR, ITGAM, ITGB4, ITPRIPL1, IZUMO2, JAK2, JKAMP, JPH4, JSRP1, KAT2A, KCNAB3, KCNE1, KCNE2, KCNE3, KCNG2, KCNJ14, KCNK7, KCNV2, KCTD4, KDM4B, KIF20A, KLB, KLF1, KLF17, KLHDC4, KLHDC7B, KLHL1, KLHL33, KRT12, KRT35, KRT5, KRT6B, KRTAP1-3, KRTCAP3, L1TD1, LAMA5, LARP4B, LCAT, LCN12, LDHAL6A, LDHAL6B, LDLRAD2, LEAP2, LEFTY2, LGALS7B, LGI4, LHX3, LIME1, LMF1, LONP1, LPCAT1, LRFN1, LRP2BP, LRP5, LRPAP1, LRRC3, LRRC8A, LSM7, LSMEM2, LTB4R, LTB4R2, LTC4S, LTK, LURAP1, LY6K, LYPD4, M1AP, MAB21L2, MAD1L1, MAEA, MAFG, MAP2K2, MAP7D1, MAPK8IP3, MCF2L, MEI1, MGAT3, MGAT4B, MICOS13, MIER2, MMP14, MMP23B, MMUT, MOB3A, MOGAT3, MOS, MPIG6B, MPLKIP, MROH1, MRPL23, MRPS2, MSANTD1, MSH4, MSMP, MSS51, MSTN, MT1E, MTSS2, MUSTN1, MVD, MYH7B, MYL3, MYO18A, MYO9B, NACC1, NCKAP5L, NCLN, NCOR2, NEFH, NEFM, NETO1, NFATC1, NFIX, NFKBIB, NISCH, NKAPL, NKX2-4, NKX2-6, NKX6-2, NLGN2, NMBR, NME1-NME2, NNAT, NOC4L, NOP14, NOSIP, NOTCH1, NOTUM, NPEPL1, NPR2, NPY, NR2E1, NRIP2, NRN1L, NT5C1B, NUP210L, OBSL1, OCSTAMP, OLFML2A, OLIG2, OMP, OOEP, OPLAH, OPN1SW, OR13J1, OR1I1, OR1K1, OR2A1, OR2A12, OR2B2, OR2F1, OR2K2, OR4M1, OR5K1, ORM1, OSBPL5, OSTN, OTP, OXT, PABPC1L2B, PABPC3, PABPC5, PACSIN2, PALM2AKAP2, PANK4, PAPOLB, PARP15, PAX1, PCDH8, PCDHA2, PCDHA6, PCDHAC1, PCDHB15, PCDHB5, PCDHGA4, PCDHGA5, PCDHGB4, PCGF3, PCNT, PCSK4, PDE6H, PDGFA, PDIA2, PDLIM4, PDPN, PENK, PFN3, PGAP6, PGLYRP2, PHF3, PHRF1, PHYHD1, PIGG, PIP5K1C, PITX2, PJVK, PKD1, PKDREJ, PLIN4, PLPPR2, PLTP, PLXNA1, PLXNB2, PM20D1, PMCH, PMPCA, PNLDC1, PNMA8B, POLE, POLR2L, PON1, POPDC2, POU3F3, POU4F1, POU4F2, PPARA, PPAT, PPIP5K2, PPP1R16A, PPP1R2C, PPP6R2, PRAC1, PRAM1, PRAP1, PRDM14, PRKAR1B, PRLHR, PRM2, PRPS1L1, PRR12, PRR21, PRR22, PRR23A, PRR23B, PRR23C, PRRC2A, PRRC2B, PRRT1, PRSS21, PRSS3, PRSS38, PRSS41, PRSS50, PRUNE1, PSKH2, PSMA2, PSMA8, PSPN, PTCD1, PTCRA, PTF1A, PTGDR, PTGDS, PTGIR, PTPRCAP, PTPRN, PTPRS, PTX4, PUF60, PXN, QRFPR, QRICH2, QTGAL, RAB40C, RANBP10, RARRES2, RASIP1, RASL10A, RAX2, RBM44, RBMXL3, RBP5, RBPJL, RC3H1, RCN3, RDH5, RELCH, RER1, RERGL, REXO1, REXO4, RFLNA, RFLNB, RFNG, RGL4, RGN, RGS12, RGS21, RHBDD3, RHOXF1, RIPK1, RIPPLY2, RLBP1, RMI1, RNASE7, RNF113B, RNF151, RNF213, RNF32, RPL10L, RRAD, RRH, RRP1B, RRP8, RS1, RSF1, RTKN, RTL10, S100A5, S1PR3, SACK1C, SACK1F, SALL3, SAP25, SBF1, SBK2, SBNO1, SBNO2, SCAMP4, SCRG1, SCRIB, SCT, SDF4, SDR42E1, SEC16A, SEC31B, SEMA4A, SERPINF2, SF3A2, SGSH, SHANK3, SHCBP1L, SHPK, SIM1, SIN3B, SIX6, SLC12A7, SLC16A8, SLC17A9, SLC18A3, SLC20A2, SLC22A14, SLC25A2, SLC25A31, SLC25A34, SLC25A47, SLC25A52, SLC26A3, SLC2A14, SLC2A2, SLC30A8, SLC32A1, SLC35A4, SLC35G2, SLC38A10, SLC45A1, SLC45A4, SLC4A11, SLC5A1, SLC5A7, SLC6A16, SLC7A9, SLC9D1, SLX9, SMARCA4, SMCO2, SMCO3, SMIM43, SNCA, SNX20, SNX32, SOX1, SOX10, SOX15, SOX17, SP5, SPACA1, SPACA9, SPAG6, SPANXA2, SPATA9, SPDYE1, SPG7, SPHK2, SPIC, SPIN2A, SPINK6, SPMAP1, SPMIP8, SPO11, SPRED3, SPTBN2, SPTBN5, SRRM5, SS18L1, SSBP3, SSTR4, STAG3, STARD6, STAT5A, STK11, STMN2, SULT1C3, SYCN, SYCP1, SYCP3, SYNGR4, SYT8, SZT2, TADA2B, TAF4, TAF5L, TAF7L, TAFA3, TAGLN, TAMALIN, TAS1R3, TAS2R19, TAS2R20, TAS2R31, TAS2R41, TAS2R46, TAS2R8, TAS2R9, TBC1D16, TBC1D22A, TBC1D24, TBCB, TBCD, TBXT, TCF15, TCF23, TCF3, TCIM, TCL1A, TDRD1, TDRD12, TDRD6, TEKTIP1, TEKTL1, TELO2, TERB1, TERT, TET3, TEX28, TEX38, TF, TFDP1, THAP10, THOC6, TIE1, TIGD5, TIGD7, TJP3, TKTL2, TLR9, TLX2, TLX3, TMCO2, TMED6, TMEM176A, TMEM201, TMEM204, TMEM213, TMEM240, TMEM278, TMEM81, TMEM86B, TMEM88, TMEM89, TMOD4, TMPRSS12, TMPRSS5, TMPRSS9, TNFAIP2, TNFRSF10D, TNFRSF6B, TNFSF9, TNK2, TNRC18, TOLLIP, TOMM20, TOR4A, TP53AIP1, TP73, TRAPPC12, TRH, TRIM50, TRIM71, TRMT44, TRPM4, TRRAP, TSACC, TSC2, TSKS, TSPAN10, TSPYL6, TSSK2, TSSK6, TTLL10, TUBA3D, TUBA3E, TUBB1, TUBGCP2, TULP1, TVP23A, TXNRD3, TYRP1, UBE2J2, UCKL1, UCN, UCN2, UGT2B28, UNCX, USP20, USP40, USP42, UTF1, UTS2R, VASN, VENTX, VPS35, VSTM2B, VSX1, VXN, WDR27, WDR88, WDR97, WNK1, WNK4, WNT5B, WRAP73, WT1, XRCC3, YJEFN3, YRDC, YY2, ZAP70, ZBTB46, ZC3H3, ZCWPW2, ZFR2, ZGLP1, ZIC1, ZIC4, ZIC5, ZNF106, ZNF132, ZNF154, ZNF177, ZNF205, ZNF208, ZNF232, ZNF280B, ZNF300, ZNF319, ZNF326, ZNF358, ZNF45, ZNF454, ZNF473, ZNF524, ZNF558, ZNF560, ZNF597, ZNF618, ZNF787, ZNG1F, ZNRF4, ZPBP2, ZSCAN10, ZSCAN30, ZSCAN5A
